Paper: PMC12333230 (part 2 of 2)
Gene lists read by software from the paper's tables and supplementary files (Rummagene). Names were converted to human gene symbols, whatever the organism studied; row order is not kept.

Column: BLOOD_BLD-2024-026664-mmc3.xlsx-Table_S2B-Unnamed_14
Genes (1783): AAGAB, AASDH, ABCD1, ABHD15, ABHD17B, ABI1, ABL1, ABLIM1, ABRACL, ACAA2, ACACA, ACAP1, ACAP2, ACBD5, ACLY, ACOX3, ACSBG2, ACSF2, ACSF3, ACSL3, ACTB, ACTL8, ACTR3, ACY1, ACY3, ADA2, ADAM10, ADAM19, ADAM9, ADCY7, ADCYAP1R1, ADHFE1, ADIPOR2, ADK, ADPGK, ADPRM, AFF1, AFF2, AGA, AGFG2, AGO2, AGPAT3, AGRP, AGTPBP1, AGTRAP, AKAP10, AKAP13, AKAP19, ALCAM, ALDH1L1, ALDH3B1, ALDH5A1, ALDOA, ALOX5AP, AMD1, AMER1, AMMECR1, AMZ2, ANGPTL5, ANK3, ANKAR, ANKLE2, ANKMY1, ANKRD17, ANKRD28, ANKRD34A, ANKS1B, ANO10, ANP32B, ANXA11, ANXA6, AP1S2, AP2B1, AP2M1, AP3S1, AP4E1, AP5Z1, APBB1IP, APC, APCDD1, APLP2, APOA1, APOH, APOL2, APOO, APP, APPBP2, APPL1, APRT, APTX, ARFGAP2, ARHGAP12, ARHGAP15, ARHGAP17, ARHGAP30, ARHGEF18, ARHGEF3, ARHGEF37, ARHGEF6, ARID1A, ARID1B, ARID3A, ARID4B, ARID5B, ARK2N, ARL14, ARL15, ARL5A, ARL6IP5, ARLN, ARPC1B, ARPC3, ARPC5L, ARSG, ASAH2, ASB2, ASB7, ASNS, ASPH, ATAD1, ATAD3A, ATAD3B, ATF4, ATF5, ATF6B, ATF7IP, ATG13, ATG2A, ATIC, ATP10D, ATP11B, ATP13A2, ATP1A3, ATP2B1, ATP6V0C, ATP6V0D1, ATP6V1G3, ATP7A, ATP9B, ATXN7L3, AURKAIP1, AUTS2, B3GNT2, B4GALT6, BABAM2, BAK1, BARHL1, BASP1, BATF2, BAZ2B, BBX, BCAR3, BCAT1, BCKDHB, BCL11A, BCL2L11, BCL6, BCL7A, BCOR, BEND3, BICD1, BICRAL, BIN2, BIRC3, BLK, BMF, BMP10, BMP2K, BMP3, BNIP2, BORCS5, BPNT2, BRK1, BTBD19, BTK, C11orf24, C12orf75, C1GALT1, C1orf141, C1orf21, C21orf91, C2CD5, C2orf68, C5orf22, C6orf132, C9orf72, CAB39, CACNB1, CACYBP, CADPS, CALHM6, CALM2, CAMK2D, CAMTA1, CAND2, CANX, CAP1, CAPN14, CAPN7, CAPRIN1, CAPZB, CARMIL2, CASP6, CASP7, CBFA2T3, CBLB, CBX3, CBY1, CCDC117, CCDC126, CCDC192, CCDC200, CCDC25, CCDC34, CCDC6, CCDC66, CCDC73, CCDC82, CCDC85B, CCDC86, CCDC88C, CCND3, CCNG2, CCNY, CCR5, CCSAP, CD180, CD22, CD247, CD248, CD38, CD3E, CD47, CD48, CD5L, CD70, CD74, CD80, CD84, CD86, CD9, CDC40, CDC42EP3, CDC42SE2, CDCA5, CDH8, CDK13, CDK14, CDK15, CDK17, CDKL4, CDKN1B, CDKN2A, CDKN2B, CDKN2C, CDYL2, CEACAM1, CEACAM21, CELSR3, CENPF, CENPI, CENPM, CENPO, CENPV, CEP112, CEP120, CEP350, CEP83, CEP97, CERT1, CES5A, CFAP298-TCP10L, CFL2, CHAC1, CHAMP1, CHCHD1, CHD4, CHD9, CHKA, CHL1, CHMP2B, CHPF2, CHRAC1, CHST7, CIITA, CILK1, CIZ1, CKAP2, CKAP4, CKMT2, CLASP1, CLEC14A, CLEC3A, CLEC7A, CLECL1, CLINT1, CLIP1, CLSPN, CLTA, CLUH, CLVS1, CMKLR2, CMSS1, CMTM6, CNBP, CNNM4, CNOT4, CNOT6L, CNR1, CNST, CNTN4, COA6, COL9A2, COMMD1, COMMD7, COPS7A, CORO1B, COX11, COX7A2L, CPHXL, CPLANE2, CPQ, CRB2, CREB5, CREBRF, CRELD1, CRELD2, CREM, CRYGS, CRYZ, CSDE1, CSNK1A1, CSNK1E, CSPP1, CSRP1, CTBP1, CTDSP1, CTDSP2, CTNNA3, CTNNB1, CTNNBL1, CUL1, CUL2, CUL4A, CUX1, CXCL11, CXCR5, CXXC1, CXorf58, CYC1, CYP2D6, CYP2W1, CYP39A1, CYRIA, CYTH1, CYTH2, CYTH4, CYTIP, DAP, DAXX, DCAF10, DCAKD, DCK, DCLRE1B, DCUN1D4, DDAH2, DDB2, DDHD1, DDIT4, DDX1, DDX17, DDX19A, DDX21, DDX24, DDX6, DECR2, DENND1A, DENND1C, DENND3, DENND4A, DENND5A, DEPDC1, DEPDC1B, DERL2, DERL3, DESI1, DEXI, DHCR24, DHFR, DHRS12, DHRS7, DHTKD1, DHX40, DIAPH3, DIP2B, DIPK1A, DIPK2A, DLG2, DLG4, DLGAP4, DLST, DMAC1, DMAP1, DMRTA2, DNAH8, DNAJB4, DNAJC10, DNAJC12, DNAJC13, DNAJC15, DNAJC24, DNAJC3, DNAJC4, DNAJC5, DNM1L, DOCK11, DOCK8, DOT1L, DPH6, DPP7, DRC11, DRD3, DRG2, DSC1, DSC3, DSG1, DTL, DUSP5, DYNC1I2, DYRK3, DZIP3, E2F2, E2F4, E2F5, EARS2, EBAG9, ECE1, ECHDC1, ECHDC3, ECI2, ECT2, EDEM3, EFCAB12, EFCAB14, EHD4, EHMT1, EIF3H, EIF4G1, EIF4G3, EIF5, EIF5A, ELK3, ELK4, ELL3, ELMO1, ELOA, ELP4, EMB, EMC6, EMD, ENDOU, ENHO, ENO2, ENPP6, EPSTI1, ERAP2, ERC1, ERCC1, ERF, ERICH1, ERP44, ERV3-1, ESCO1, ESCO2, ETFB, ETFBKMT, ETNK1, ETS1, ETS2, ETV2, EVL, EXOC4, EXOSC8, EYA3, F13A1, FAABTP, FAAP100, FAAP20, FAF1, FAM107B, FAM110A, FAM117B, FAM167A, FAM168B, FAM174C, FAM194C, FAM53A, FAM53B, FANCI, FASN, FBXL14, FBXL4, FBXO10, FBXO11, FBXO16, FBXO40, FBXO48, FBXW11, FBXW7, FBXW8, FCGBP, FCHO1, FCHSD2, FCRL2, FCRL3, FCRL5, FDFT1, FDX1, FEZ1, FGFR1OP2, FGFR4, FHIT, FILIP1L, FIRRM, FKBP5, FKBP8, FLOT2, FLT3LG, FMC1, FMNL3, FMR1, FNBP1, FOSB, FOXK2, FOXO1, FOXO3, FOXP1, FRAT2, FRRS1, FSCB, FURIN, FUT8, FYCO1, FZD3, GAB2, GADD45B, GALNT2, GANC, GARIN6, GAS7, GASK1A, GBA1, GCFC2, GCNT1, GCNT2, GDE1, GDI2, GEMIN8, GID8, GIGYF1, GIMAP2, GIN1, GINS2, GJB7, GJD4, GLB1, GLCCI1, GLIPR1, GLRA3, GLRX2, GLUD1, GLYATL1B, GNAI2, GNAS, GNB1L, GNG2, GNG7, GOLIM4, GOLM2, GOT2, GPAM, GPBP1, GPD1L, GPER1, GPI, GPR108, GPR149, GPR174, GPR180, GPR19, GPR22, GPR65, GPR84, GRAMD1B, GRAMD1C, GRAMD4, GRB2, GRID1, GRIN1, GRIN3A, GSDMD, GSE1, GSTA4, GSTCD, GSTZ1, GTF3A, GTF3C4, GUK1, GYPC, H1-0, H1-3, H2AC21, H3C12, H4C13, H4C16, H4C3, H4C8, HADH, HAO1, HAPSTR1, HASPIN, HAUS3, HBP1, HDAC10, HDIP1, HECA, HECTD1, HELLS, HENMT1, HESX1, HFE, HGSNAT, HHEX, HIC1, HIKESHI, HINT1, HIPK3, HIVEP1, HIVEP2, HK1, HK2, HLA-DOA, HLA-DOB, HLA-DPA1, HLA-DPB1, HLA-DQA1, HLA-DRA, HLA-DRB1, HLA-DRB5, HMGB1, HMGB2, HMGXB3, HMMR, HMOX1, HNRNPL, HNRNPLL, HNRNPU, HSD17B12, HSDL1, HSF1, HSPA13, HSPA1B, HSPA4, HTD2, HTRA4, HVCN1, ICA1, ICOSLG, ID3, IDH1, IDUA, IER2, IFI16, IFIT5, IFNAR2, IFT20, IFT52, IFT54, IFT80, IKBKE, IKZF5, IL12RB1, IL19, IL4R, ILDR1, IMMP2L, IMPDH1, ING1, INHBE, INPP4A, INPP5A, INPPL1, INSIG1, INTS1, IQCB1, IQGAP1, IQGAP3, IQSEC1, IRF1, IRF2, IRF2BP2, IRS1, ITFG1, ITGA1, ITGA4, ITGB1, ITGB2, ITGBL1, ITIH5, ITM2C, ITPR2, ITPRID2, JADE1, JAGN1, JAK3, JAKMIP2, JMJD1C, KANSL1L, KATNAL1, KBTBD8, KCMF1, KCNA6, KCNIP2, KCNMA1, KCNN4, KCTD5, KCTD6, KDM2B, KDM4C, KDM5A, KDM6B, KHDRBS2, KHNYN, KIAA0319L, KIAA0930, KIAA1586, KIAA1958, KIAA2013, KICS2, KIZ, KLC2, KLF12, KLF13, KLF16, KLF6, KLHDC2, KLHL14, KLHL2, KLHL27, KPNA2, KTN1, KXD1, KYNU, L3MBTL2, LAMC1, LAMP3, LANCL1, LAP3, LARGE1, LARGE2, LARP4, LBR, LDLR, LDLRAD4, LDLRAP1, LEKR1, LEMD2, LENG1, LENG9, LEO1, LETM2, LHFPL2, LHPP, LIMA1, LIMS1, LIN9, LITAF, LIX1L, LMNB2, LNP1, LNPEP, LNPK, LOC102723996, LONP1, LPCAT4, LPIN2, LPP, LRCH1, LRP8, LRRC32, LRRC56, LRRC58, LRRC8D, LRRFIP1, LRTM2, LSM4, LSM8, LSP1, LTA, LTA4H, LY96, LYL1, LYN, LYRM7, LYSMD3, LYSMD4, LYZ, MACC1, MAD2L1, MAN1A2, MANEA, MAP1LC3B2, MAP1S, MAP2K7, MAP3K3, MAP3K8, MAP4K2, MAP4K3, MAP4K4, MAP9, MAPK8IP3, MAPKAPK2, MAX, MBD1, MBD6, MBNL2, MBP, MBTD1, MCOLN2, MCPH1, MCRIP1, MCTP2, MDGA1, MEAK7, MED13L, MED15, MED18, MED20, MED30, MED7, MEF2A, MEF2C, MEIS2, MELK, MEMO1, METAP1D, METTL14, METTL2B, METTL9, MFAP5, MFSD2A, MGAT5, MIA2, MIB1, MICAL3, MICU2, MIDN, MIEF1, MIEF2, MIER1, MIER3, MINPP1, MIOS, MLEC, MLLT10, MLLT11, MMAA, MMP11, MMP15, MMP9, MOAP1, MOB1B, MOB2, MOGAT1, MOK, MPC1, MPEG1, MPG, MPZ, MPZL1, MPZL3, MRFAP1L1, MRGBP, MRM1, MRPL3, MRPL36, MRPS18A, MRTFA, MS4A12, MTA3, MTERF4, MTF2, MTFP1, MTG1, MTIF3, MTM1, MTPAP, MTPN, MTR, MTRF1, MTSS1, MTTP, MTURN, MTUS2, MUS81, MVB12A, MXI1, MYBBP1A, MYBPHL, MYCBP2, MYD88, MYL10, MYL2, MYLIP, MYLK3, MYO18A, MYO5A, MZB1, N4BP2L1, NABP1, NADSYN1, NAF1, NAGK, NAMPT, NANS, NAPB, NARS1, NCF2, NCKIPSD, NCOA1, NCOA2, NCOA7, NCOR2, NDRG4, NDUFAF5, NDUFAF8, NEDD4L, NEDD9, NEK6, NEK7, NELL2, NEMP2, NET1, NEURL4, NFASC, NFATC1, NFATC2IP, NFATC3, NFE2L2, NFE2L3, NFIB, NFKB2, NFKBIB, NFKBIZ, NFXL1, NGRN, NIN, NINJ2, NIPA1, NIPAL3, NIPSNAP3B, NKRF, NLRP2, NLRP7, NME5, NMNAT1, NMUR1, NOP14, NPC1, NPEPL1, NPIPB2, NPTN, NR1H3, NR3C1, NR5A2, NRBF2, NRL, NRP2, NRXN1, NSD3, NSMAF, NSMCE2, NSMCE3, NSUN4, NSUN6, NUAK2, NUB1, NUDT15, NUDT19, NUDT3, NUDT4, NUDT7, NUDT8, NUMB, NUP133, NUP160, NUP50, NUP62CL, NWD1, OCEL1, OGN, OLIG3, OR6P1, ORAI1, ORAI3, ORC1, ORC5, ORC6, ORM2, ORMDL3, OSBPL10, OSBPL3, OSER1, OST4, OTUD4, OTULIN, OXR1, P2RX5, PACC1, PAIP2B, PALLD, PAM, PANK1, PAPOLG, PAPSS1, PAQR7, PARL, PARP11, PARP14, PARP16, PARP4, PARP8, PARP9, PARPBP, PARVG, PAX5, PCDH19, PCDHGB3, PCDHGC3, PCF11, PCNX1, PCSK5, PDCD7, PDCL, PDE4C, PDE4D, PDE8A, PDIK1L, PDK3, PDLIM5, PDRG1, PDS5A, PDS5B, PELI3, PER1, PET117, PEX1, PEX14, PEX26, PEX3, PFKFB3, PFN1, PGBD2, PHACTR4, PHF10, PHF14, PHF20L1, PHIP, PHLDB3, PHLPP1, PHTF1, PIAS1, PICALM, PIF1, PIGN, PIGS, PIK3C2A, PIK3C2B, PIK3CD, PIK3IP1, PIK3R2, PIM3, PIP4K2B, PIP5K1B, PITPNC1, PITPNM1, PITPNM2, PITX2, PLA2G12A, PLAGL1, PLCG2, PLEC, PLEKHA2, PLEKHA5, PLEKHF2, PLEKHH3, PLOD1, PLP2, PLS1, PLXNC1, PM20D2, PMEPA1, PMS2, PNKD, PNN, PNOC, PNRC1, POF1B, POLI, POLQ, POLR3GL, POU2F1, PPA2, PPARGC1A, PPCDC, PPFIBP2, PPIF, PPM1A, PPM1K, PPP1CA, PPP1CB, PPP1R10, PPP1R15A, PPP1R15B, PPP1R16A, PPP1R16B, PPP1R1C, PPP1R2B, PPP2R1B, PPP2R5B, PPP2R5C, PPP2R5E, PPP3CC, PPP3R1, PPP4R1, PPTC7, PRAG1, PRCD, PRCP, PRDM10, PRDM14, PRDM15, PRDM2, PRDM4, PRKAA1, PRKAB1, PRKACB, PRKAR1A, PRKCA, PRKCB, PRKD3, PRNP, PROSER1, PRR7, PRXL2A, PRXL2B, PSD4, PSMB9, PSMC4, PSMG3, PSPH, PTAFR, PTBP2, PTGIS, PTK2, PTMS, PTP4A2, PTPN22, PTPN6, PTPRC, PTPRCAP, PTPRJ, PTTG1IP, PUM1, PURA, PUS10, PXK, PXYLP1, PYGM, PYROXD1, QDPR, QPCT, QPRT, QSER1, QTMAN, R3HCC1L, RAB11FIP4, RAB1A, RAB21, RAB27A, RAB28, RAB40C, RAB5IF, RABAC1, RABGAP1L, RAC2, RAD21, RAD52, RAF1, RAI1, RALA, RALGAPA1, RALGPS2, RAN, RANBP10, RANBP9, RAPGEF1, RAPGEF6, RASA2, RASSF7, RB1, RBAK, RBCK1, RBFOX2, RBM15B, RBM26, RBM39, RBPJ, RCHY1, RCOR1, REEP4, RELL2, RERE, REST, RETSAT, RFC1, RFC3, RFESD, RFFL, RFTN1, RFX3, RFXAP, RGCC, RGS10, RGS14, RGS18, RGS20, RGS3, RHBDD1, RHOBTB2, RHOF, RHOH, RIC8B, RIPOR2, RLF, RMDN2, RMI1, RMI2, RNASEL, RNF112, RNF113A, RNF144B, RNF145, RNF187, RNF19B, RNF24, RNF40, RNLS, RNPEP, ROCK1, RP9, RPA1, RPA3, RPA4, RPAP1, RPAP3, RPL37A, RPRD1B, RPRM, RPS27L, RPS6KB1, RPS6KB2, RPS6KC1, RPUSD2, RRP12, RRP15, RSL24D1, RSPH3, RTN4, RTN4IP1, RUFY3, RUNX1, RUNX2, RUVBL1, S100A11, S1PR4, SAMD10, SAMD4A, SAP30, SART3, SAXO6, SCAMP1, SCAMP5, SCD, SCD5, SCLT1, SCMH1, SCML4, SDK1, SDR42E1, SEC11C, SEC14L2, SEC63, SECISBP2L, SEMA4B, SEPTIN1, SEPTIN6, SERPINA9, SERPINB6, SERPINB9, SERPINF1, SERTAD2, SETD1B, SETD3, SF3A3, SF3B2, SFI1, SFMBT2, SGF29, SGK3, SGO1, SGTB, SH3GL1, SHCBP1, SHF, SHLD1, SHMT2, SHPRH, SIAH1, SIGMAR1, SIK3, SIPA1L1, SIPA1L3, SIX4, SKAP2, SKIDA1, SLA, SLAMF1, SLC10A2, SLC11A2, SLC12A7, SLC15A4, SLC16A7, SLC22A23, SLC23A2, SLC25A1, SLC25A19, SLC25A22, SLC25A23, SLC25A26, SLC25A27, SLC25A37, SLC25A40, SLC25A45, SLC25A51, SLC26A6, SLC2A3, SLC2A5, SLC30A7, SLC31A1, SLC35A1, SLC35C1, SLC35D1, SLC35F6, SLC37A1, SLC38A2, SLC39A10, SLC39A9, SLC3A2, SLC43A1, SLC45A3, SLC4A3, SLC4A7, SLC50A1, SLC6A9, SLC7A11, SLC7A5, SLC9A7, SLC9A9, SLC9B1, SLITRK5, SLX4, SLX4IP, SMAD2, SMAD3, SMAD5, SMAD9, SMAGP, SMAP2, SMARCC1, SMG5, SMG6, SMIM13, SMIM30, SMIM32, SMNDC1, SMYD2, SNAI2, SNAPC2, SNAPC3, SNRK, SNRNP27, SNRPB2, SNTB2, SNX10, SNX13, SNX17, SNX29, SOAT1, SORBS3, SORL1, SOWAHD, SP140L, SPACA9, SPAG4, SPARCL1, SPATA12, SPATA18, SPCS3, SPIN1, SPIN4, SPMIP7, SPPL3, SPRED1, SPRED2, SPSB1, SPTBN1, SPTLC2, SQSTM1, SREBF1, SREK1IP1, SRFBP1, SRGAP1, SRGN, SRL, SRPK2, SRPX, SRRM1, SRRM2, SRSF3, SRSF8, SS18L2, SSH1, SSH2, SSX2IP, ST13, ST18, ST3GAL1, ST8SIA4, ST8SIA5, STAC3, STAG1, STAM, STAP1, STARD13, STEAP1B, STK17A, STK24, STN1, STS, STX18, SUB1, SUCO, SUDS3, SULF2, SUMF2, SUN1, SUSD2, SYBU, SYF2, SYK, SYNE2, SYNE3, SYNGR1, SYPL1, SYT16, SYT17, SYT7, SYTL1, SYTL2, SZRD1, TACC1, TAF4B, TAF7, TAGAP, TANK, TAOK3, TAPT1, TARBP1, TASL, TATDN1, TBC1D22A, TBC1D24, TBC1D5, TBCC, TBL1XR1, TBX21, TCAIM, TCF12, TCF20, TCF3, TCHP, TCTN1, TDP2, TDRD6, TEC, TESPA1, TET1, TET3, TEX101, TEX13C, TEX44, TEX9, TFAP4, TFB1M, TFCP2, TGFBRAP1, THAP1, THAP11, THAP4, THAP7, THOC2, THUMPD1, THUMPD3, THY1, TIAM2, TICRR, TIGIT, TK2, TLE4, TLE5, TLK2, TLR1, TLR4, TLR6, TM2D3, TM7SF3, TM9SF1, TM9SF4, TMBIM1, TMCC1, TMED7-TICAM2, TMED8, TMEM106A, TMEM116, TMEM120B, TMEM131, TMEM131L, TMEM135, TMEM140, TMEM154, TMEM161B, TMEM163, TMEM170B, TMEM179B, TMEM184B, TMEM185B, TMEM201, TMEM229B, TMEM235, TMEM255A, TMEM38B, TMEM40, TMEM52B, TMEM70, TMSB4X, TMUB1, TNFAIP3, TNFAIP8, TNFRSF10B, TNFRSF14, TNFRSF17, TNFSF9, TNIP1, TNK1, TNPO1, TNRC6B, TNRC6C, TNS3, TOGARAM1, TOR4A, TOX, TP53INP1, TP73, TPM4, TPMT, TPP2, TRABD2A, TRAF3, TRAF3IP2, TRAK1, TRAPPC8, TRAPPC9, TREML2, TRERF1, TRIB1, TRIB3, TRIM11, TRIM25, TRIM27, TRIM28, TRIM32, TRIM34, TRIM69, TRIOBP, TRIP12, TRMT1L, TRMT2B, TSC22D2, TSC22D3, TSEN15, TSLIG3A, TSN, TSPAN14, TSPAN18, TSPAN3, TSPAN32, TSPYL1, TSSK1B, TTBK2, TTC13, TTC3, TTC33, TTK, TTR, TUBA1C, TUBGCP4, TXK, TXLNG, TXNRD1, TXNRD2, TYSND1, TYW2, U2AF2, UBAC2, UBALD1, UBALD2, UBASH3B, UBE2D3, UBE2E1, UBE2G1, UBE2J1, UBE2N, UBE2O, UBE2Q1, UBTD2, UCP2, UFL1, UGCG, UGDH, UIMC1, UNK, UPF2, UQCC2, UQCR11, UQCRC1, URI1, USF3, USO1, USP2, USP3, USP30, USP32, USP33, USP44, USP47, USP48, USP49, USP6NL, UTP6, UVRAG, UVSSA, VAMP4, VAPB, VEGFA, VILL, VOPP1, VPS28, VPS35, VPS54, VPS72, VWA8, VXN, WAPL, WBP11, WDFY2, WDR11, WDR27, WDR44, WDR81, WDTC1, WHAMM, WIPI1, WNK1, WNT10A, WNT5A, WWP1, XCR1, XKR6, XRCC4, XRN1, YBEY, YIPF6, YTHDC2, YTHDF2, YY1, ZBTB10, ZBTB11, ZBTB17, ZBTB20, ZBTB24, ZBTB33, ZBTB35, ZBTB38, ZBTB41, ZBTB7A, ZC3H15, ZCCHC7, ZDHHC6, ZFAND1, ZFAND4, ZFAT, ZFP36, ZFP36L2, ZFP57, ZFP69, ZFR, ZHX1, ZKSCAN4, ZMAT2, ZMAT3, ZMIZ2, ZNF10, ZNF148, ZNF154, ZNF184, ZNF189, ZNF200, ZNF212, ZNF215, ZNF250, ZNF251, ZNF253, ZNF274, ZNF324, ZNF394, ZNF395, ZNF44, ZNF441, ZNF446, ZNF48, ZNF513, ZNF521, ZNF525, ZNF532, ZNF543, ZNF558, ZNF568, ZNF570, ZNF592, ZNF595, ZNF609, ZNF615, ZNF619, ZNF649, ZNF652, ZNF671, ZNF689, ZNF691, ZNF718, ZNF778, ZNF783, ZNF786, ZNF81, ZNF813, ZNF827, ZNF831, ZNF843, ZNF860, ZNF91, ZNRF2, ZSCAN2, ZSCAN22
